Source: Rummagene, which extracts columns of genes from supplementary tables. Genes are given as human symbols even where the study used another organism, and not in the table's order.

Genes (13): C3, C4BPB, C9, CFI, MBL2, FH, FCN3, MASP1, C7, ELP1, C8A, C4BPA, C8G
Column: jpm-11-01256.nxml--Peptide_ID
Caption: correcting for the false discovery rate (FDR), 12 peptides were significantly correlated with age (**Table 1**)  Association of demographic factors with complement peptide levels. Pearson correlation was computed for each demographic factor, and the significantly associated protein peptides are shown. Full list of Pearson correlations to age, sex, smoking and BMI can be found in Supplementary Tables S3–S639MASP1/3FCN3C9C8GMASP1C7C8AC4BPAClusterin23MBL2C4BPBIC1FIFD44C3FHVitronectinFB

Paper: PMC8705464
